Paper: PMC12081154
Gene lists read by software from the paper's tables and supplementary files (Rummagene). Names were converted to human gene symbols, whatever the organism studied; row order is not kept.

Column: SCI2025-8338337.nxml-Table_1-Target_gene
Genes (7): BMPR2 FOSL1 GIT2 GJA1 IGF2 SATB2 SMAD3

Column: SCI2025-8338337.nxml-Table_2-Target_gene
Genes (15): BMP7 FOXO3 GDF5 HDAC6 HIF1AN KLF4 KLF6 NR2F2 PTEN RORA SMAD5 SOCS6 SPRY1 TLR4 TRAF6
